Paper: PMC6209867
Gene lists read by software from the paper's tables and supplementary files (Rummagene). Names were converted to human gene symbols, whatever the organism studied; row order is not kept.

Column: antioxidants-07-00132.nxml--Lipoxygenase_Enzyme
Caption: lipoxygenases (ALOX-n) defines the carbon position where oxygenation takes place along the PUFA chain. **Table 1**  Paralogs and metabolites of the family of human lipoxygenase enzymesALOX5ALOX12ALOX15ALOX12BALOX15BALOXE3
Genes (6): ALOX5, ALOXE3, ALOX15, ALOX12B, ALOX12, ALOX15B
